Paper: PMC9692021
Gene lists read by software from the paper's tables and supplementary files (Rummagene). Names were converted to human gene symbols, whatever the organism studied; row order is not kept.

Column: Table_2.xlsx-Table_S2-Table_S2_Primers_used_for_qRT-PCR
Caption: used as an endogenous control. The primers used in this study were listed in **Table S2**  Click here for additional data file
Genes (9): PTGS2, MMP3, GAPDH, CXCL8, CCL2, MMP1, IL6, FOS, NFIL3

Column: Table_4.xlsx-Table_S4-Table_S4_405_DEGs_of_RA_synovial_tissues_between_NFIL3-high_and_NFIL3-low_group
Caption: genes (upregulated, 191; downregulated, 214) showed significant differential expression between these two groups ( **Table S4**)  Click here for additional data file
Genes (398): MLXIPL, PPL, HS6ST3, MCHR1, SPINK6, GLP2R, DGAT2, ATP6V0D2, PTGFR, DEPDC1, H3C12, AREG, KIF26B, ST8SIA2, DNAH9, EPB41L4B, ALDH1L1, SYNDIG1, MYOC, PLEKHG6, COL17A1, ASPA, CNTFR, IL1RAPL2, FABP4, CYP4A22, ERICH3, SLC14A2, HAMP, RGS16, LUZP2, PCOLCE2, CNTN3, GXYLT2, CCL7, LILRA3, TEF, COXFA4L3, KLF15, ROBO2, TGM2, SLC4A9, NECAB1, CH25H, WSCD2, GPD1, PCDH17, SOX6, CILP, SAA2, C2CD4B, SEC14L5, SCN7A, SPINK13, SEMA6B, IL2RA, RRM2, ANGPTL4, DUSP5, YBX2, SOX8, DSC1, BIRC5, SLC38A5, PPP1R1B, ACACB, IGFBP3, RNASE13, HTRA4, GEM, CYP2A6, CXCL8, LGR6, GALNT13, PLIN1, ADGRF4, CD5L, ALOX15B, MSTN, COL25A1, SHISA6, SMOC2, FLG2, CXCL6, SMOX, SACK1C, ADAM12, IL1A, ADAMTS18, SLC25A18, FFAR3, CDC20, SBK1, GALNT9, CXCL3, CALB2, CALHM3, ANKRD30A, GYG2, FOSL1, SERPINE2, ADH1A, EYS, PTPRQ, STEAP1, COL28A1, CIART, ADAMTS4, ATRNL1, CD300LG, DEFA1B, LTBP4, C2CD4A, CCL18, RXRG, SRGN, PDE11A, MMP1, PRRT2, ASPNAT, SNAI1, GSDMC, CRYAB, CLEC4G, ADAMTS9, KCNIP2, GRIK5, LPL, G0S2, CAMKK1, GPR142, IL7R, CLIC5, PAEP, IGSF9B, CPAMD8, CMKLR2, MYO1A, PRELP, UPK1B, P2RY2, NAMPT, ABCC6, MAGEL2, ERBB4, LGALS12, CD300E, ADAMTS1, COL3A1, ABCA12, PKDREJ, ALPK2, CPO, DSCAML1, LBP, IRX6, TMEM132C, MRAP2, HMGB3, PFKFB1, GPR12, MTTP, LRRC52, NR4A3, KRT2, C14orf180, COL9A1, PTGES3L, NPY5R, MMP10, RNF150, ADGRE2, CASP5, CHRDL2, PLIN5, CR1, GSN, PAQR9, P2RX6, FAM178B, UBE2C, RDH5, RORB, LIPE, CHRNA3, CHI3L2, SYNM, SLC2A3, CHAD, MAT1A, C10orf105, TUBB2B, OR2T33, SPAG17, GAL, CCL11, CLEC3A, ZBTB16, TAC3, GLYAT, SPIC, RGS2, CXCL2, ST8SIA5, MYO7B, SAA1, LMO3, PLA2G7, ATF3, LOX, ZG16B, PLAAT5, CYP4B1, TTPA, ADRA1A, ADH1C, CFHR1, S100B, CEMIP, CCL20, NLGN4X, RGS7BP, KRT75, LIPG, KRT5, PCSK1, SYT17, TRARG1, CXCL5, DYNLT5, SCD, UBE2QL1, STMN4, C11orf91, FUT9, DUOX2, F2RL3, KIF20A, NMU, AQP9, PDE8B, KCNJ3, FOSB, HLF, RBP4, NFIL3, SLC7A10, PTTG1, PKD1L2, DPYSL5, BRINP3, ACVR1C, LYPD1, SLC1A7, DAZL, CPNE4, TTK, TACC2, NRXN1, IL6, WIF1, HSD17B13, ADIPOQ, GDF10, RND1, FRMD1, GMNC, CYP4Z1, MOXD1, ENHO, APOD, KLB, TLN2, NPC1L1, CDC45, PGA4, CHD5, CTSL, CDKN3, NETO2, BCL2A1, NIPAL4, CA9, GYS2, IGSF10, PRRT4, DRC5, BUB1, PCLAF, THY1, GK, PTGS2, ADH1B, SMTNL2, CPZ, RHOV, FCN3, GHR, SHANK2, CTHRC1, LOXL4, CIDEA, CA12, DLGAP5, HCAR1, PNMT, IL1RN, SPON1, TNIP3, SELE, BMAL1, NOVA1, NNAT, FOS, UGCG, SLAMF9, CKS2, RADIL, SLC47A1, CDCA2, SHISA3, CIDEC, NR4A2, NKD1, ENTREP1, KIAA0408, CLDN4, FAM3B, VWA2, CXCL1, NIPSNAP3B, MYPN, CCL2, CES3, HSD11B1, IL1B, PTX3, EVA1A, TSSK3, SOCS3, DSC3, MTUS2, VSX1, MARCKSL1, TK1, MAOA, AKR1B10, SOD2, OSM, APLN, CDHR1, LAMB4, POSTN, ANK3, C1QTNF8, VSTM2L, SCG2, MMP3, MMP13, FCAR, PI3, TNFAIP6, CPXM1, HEPACAM, STK32A, GPAM, C10orf62, SLC30A8, KLHL31, SLC35F1, GPR84, MOGAT1, PPP1R1A, SPP1, PHACTR3, PLIN4, RBP1, ACADL, TOGARAM2, NR1D1, TRHR, ALPL, CNTN2, ANO3, THRSP, EPYC, MMP12, ALK, MAGED4, FLG, STC2, PLAUR, VIPR1, LDHD, CHI3L1, FAM167B, CLDN2, KCNJ6
